Paper: PMC10796736
Source: Rummagene, which extracts columns of genes from supplementary tables. Genes are given as human symbols even where the study used another organism, and not in the table's order.

Column: 296_2023_Article_5444.nxml-Table_3-Unnamed_3
Genes (5): AMBP NR3C2 ESR1 MTR CRP
